Paper: PMC5996875
Source: Rummagene, which extracts columns of genes from supplementary tables. Genes are given as human symbols even where the study used another organism, and not in the table's order.

Column: i1552-5783-57-8-3685-s05.xlsx-Sheet1-gene
Caption: supplementary data (Supplementary Table S2). A total of 28,665 genes were analyzed by RNA-Seq (**Supplementary Table S3**)  Click here for additional data file
Genes (752): CPZ ALDH3B1 LGALS9 CHTF18 PDGFD PLXNA2 NKD1 HJURP MASP1 MCM6 GUCY1A1 ZFPM2 GJB2 ARHGAP31 ERG EPHB2 AGMO ACKR3 RBM24 TUBB2A EMP1 LYNX1 TMT1A CACNA2D3 IKZF2 SECTM1 CKAP2L LFNG TMTC1 SEMA3C EEPD1 CRH VEGFA EML2 SPC25 ALDH2 GUCY1B1 TACC3 KYNU CENPM SEMA6D OSGIN2 SGO1 ABCA9 ENAH ATF6B PTGFR C1QTNF7 DAZL FABP4 BUB1 HMGB3 MAOA CXCL5 PLK1 ASF1B PCYT1B MAP7 LPAR4 SERINC5 C3 IQGAP3 DMD AKR1B10 SLC22A31 WDR62 ABCC1 CPM EDARADD DGAT2 ZC3H12A DLC1 CMKLR1 LEF1 ELFN2 FRAS1 PERP BHLHE41 CYBA TNFRSF19 PBK TP53TG3D UBE2C SERPINA1 PANX3 CST6 FNDC1 CXCL3 KIF18B PTN THSD1 PDGFRL MYO5B DDX3Y DPT FAM178B ZNF704 GTSF1 PLXNC1 NALF1 GBP4 ZFY EXO1 COL26A1 COXFA4L3 SPTBN2 CELF2 UTY MMP11 PTH1R AOX1 RAB27B AKR1C2 HGF CBLN2 HLA-F IRX3 GOLGA8B DNER RASD1 NCAPH TFPI AKR1C3 DOCK5 C19orf38 NXPH4 ADAM19 RRAS DTX4 NFKBIL1 RASL10B LRRC8B DKK2 HTR7 FGFR2 VGF SLC25A37 IFIT3 EGLN3 PKIA EPHX2 MYOC PLXNA4 TAFA5 TMPO PLA2G4C NCAPG2 RIPOR3 MB AK5 SLC26A11 ISLR SLC9A3 FGF2 THBD SLIT2 C2CD4A OLFML2B MANSC1 IDH2 SLC4A4 OSBP2 ABCA1 SLN MDM2 ANKRD24 TMEM100 PIK3IP1 KRT16 ACTG2 ASS1 IL33 CDKN2C HSD11B1 IGSF3 ALDH1A3 PRC1 SGK2 UHRF1 ABHD2 SYNGR2 IDO1 TMEM169 STXBP2 MOV10L1 EPYC MEX3A ACSL4 FOXC2 APOA2 RRAD STMN1 HAVCR2 G0S2 CXCL8 NRN1 PLD1 ESPNL PODN ADCYAP1R1 GCH1 PPARGC1B NDC80 LPAR3 AKR1C1 LRRC17 SYT12 CSF3 NRCAM MYLK LETM2 ADHFE1 NCOA7 CKAP2 STON2 SNTB1 PDE9A CSPG4 BRIP1 ESM1 MMP12 MX1 ZC3H12C CXCL10 STEAP1 EEF1A2 NDP KDM5D SP7 CDCA8 VNN1 DAPK1 ADCY2 CPE GULP1 KIF23 CLCA2 GTF2H4 AJUBA EHD4 MGARP PHACTR3 RASSF2 DLX3 CHODL JAM2 PEAR1 FCER1G UBE2QL1 ABCC3 LRRK2 DPP4 PTTG1 GLIPR2 NAV2 SACK1D TAGLN3 CENPK PGBD5 MELK EEIG2 CCL7 SPAG5 CYTL1 TMEM233 LZTS1 TCF7 CENPA GPC4 FEN1 CNTNAP1 CCL2 SLC38A1 KIAA1549L KERA LAMA5 CTSH RNF144B AMPH PGF COL22A1 COL4A2 CSNK2B GAS2L3 COL11A1 NRGN FOXS1 NTRK3 DMBX1 BMP4 CX3CL1 GALNT15 TFAP2B EZR EPGN CRABP2 AMPD3 SEMA6A SSTR2 MELTF PCLAF GDNF KIF18A SHCBP1 ERC2 SACK1H MAD2L1 BIRC5 FABP5 SAT1 PNPLA7 AFAP1L2 LAMC3 RNF5 GPC6 CAPN11 CRYBB1 PTGES HTN3 CHRNA1 ITGA6 CCL20 DPYSL4 CMPK2 AQP3 MCM2 B4GALT1 KNSTRN CDKN3 PAMR1 SPRY2 CALN1 TBX18 PTGIR ESPL1 PPARGC1A ST8SIA1 AGT HS3ST6 AADAC NGFR NKD2 IL6ST STC1 SELENON CD276 CPXM2 BMP8B NUF2 SLCO2B1 SLC29A1 LPAR1 KLF12 CAVIN2 WASHC2A MEDAG H2AC6 GFAP ENPP1 IL1RN SLC16A1 CALB2 ASPM CREG1 SNCA TRIL LIF RACGAP1 RRM2 OCSTAMP TUBB2B HAPLN3 EFEMP1 AK4 PGGHG DTYMK PLA2G4A CYS1 AURKB PCBP3 ITGA2 KIF26A GINS1 MSH2 TNFRSF4 SLC7A2 PTPN21 CYP4F11 H2BC12 NTNG2 VANGL2 GASK1B SH3GL3 IL1R1 DOT1L RAD51AP1 PIMREG DDIT4 CENPH SHISA6 FAM110B DEPDC1 PDE4C BNIP3 CDK1 TRIP13 EDNRB RHOBTB1 RPS4Y1 CADM1 ABHD17C POLQ GOLGA7B ADAMTS16 BTBD3 LOXL2 BDKRB2 SFRP4 GTSE1 PTGS2 BLM SPRY1 TMEM132D ATP2A3 PDGFA MAPK13 PKNOX2 NAMPT EDA ABCA8 CRISPLD2 FAT4 PLXDC1 ADGRG1 EIF1AY RIMS3 ZNF367 COL15A1 SQOR HPSE EMB CCDC9B DLGAP5 AGTR1 CACNG7 DKK3 COL5A1 GALNT14 WNT7B F13A1 TUBA1B ACSS3 CD55 ORC6 CILP AKR1B1 ARHGAP20 TOX2 REXO1 EFNB2 TNFRSF10C ST6GAL2 EGR3 RTN4RL2 CLDN11 GDF15 PAPPA NFE2 KNL1 MKI67 JPT1 IL1A LYPD3 LURAP1L NETO2 SERTAD4 MGST1 CYP27A1 TNIP3 H2AX CENPW CORO1A SERPINB2 KIF4A AURKA CCL8 C1QTNF2 NCKAP5 CHN1 SLC7A11 IL11 ADAMTS5 PTGIS CEBPD DMKN TFAP2C TUBA8 COLEC12 ADH7 NFATC2 EPS8L2 PDGFRA C2orf66 VWCE ADA2 PID1 BEAN1 TXNIP SEZ6L2 GPX3 ITGB7 SLC47A1 IL6 MAP3K5 OSBPL1A RERG TMSB15A HEPH H2BC21 GDPD5 LMNB1 FOXO1 SAPCD2 NTN1 H1-2 ALDH3A1 NRG1 DXO NIPAL2 CXCL6 GATA2 CD68 LAMB3 MEGF10 ITGB4 LSAMP LAMP5 APCDD1 RARRES1 SPATC1L CENPF APOL3 MYB THBS4 MMP9 SCN4B CDC45 MEIS1 E2F1 AIF1L RSAD2 SP6 TPX2 SPRED1 STEAP2 CKS2 MXRA5 PI15 F10 PRR11 GRIN2A NMB GFOD1 OPRD1 PLAAT3 PLPP3 IBSP IL1B BMPER GK SEMA7A TRANK1 MYO1E LIX1 RNASEH2A TNFAIP6 FAH PCSK6 CCNB1 CCBE1 LSP1 GAP43 ATOH8 RELN PF4V1 PRSS12 CSGALNACT1 ABCA6 GABRB2 PBX1 BDNF SFRP1 APOE THNSL2 SCRG1 APOC1 SPINK4 SLC6A15 COL4A4 SLC25A27 ATP13A2 PALD1 RPL22L1 SOD2 MN1 SPP1 ZBTB7C HTRA3 CRYBA2 VSIG10L TPCN1 DBI IGFBP6 WWC1 RHOJ NGF TNFRSF11B CASS4 PAK3 CHST15 MCM3 PLVAP SMN2 ABRACL CCNA1 C1QTNF1 FZD3 HLA-C HTR2A KANK4 HSPA4L SERPINI1 JADE2 KIF2C SPC24 PDLIM3 KIF20B SIGLEC15 BCL2 ALDH3A2 APOL1 SMIM43 HSPB6 CTSS CYP24A1 NUSAP1 KIF11 PLCH2 PLK4 NXN MDFI HLA-A FUCA1 PLAAT4 CST5 CST7 E2F7 LGMN IFIT2 CIMAP1B TAMALIN CD74 LIMCH1 CDCA2 TES FOXF1 TFPI2 LGI2 KIF15 GDF5 GLIS3 SMCO2 EPAS1 KCTD15 CXCL2 HLA-B ANO1 CASP10 KLF5 CLDN23 IRAK3 MMP10 SLC22A3 CDC25C RAMP1 CEP55 DIAPH3 XIRP1 IGFBP4 ZWINT A2M SRGN MATN2 IL17RD PCDH19 FST HMMR COL4A5 GABRR1 CDC20 CCL5 ALX1 ADD3 ELN CA12 NPTX2 NLGN4Y SV2A WNT9A PTPRD HSPA12B DDIAS ITGA7 LCE1C PKDCC PTGER4 SRPX CEMIP PLPP2 COL4A1 SPARCL1 CDCA3 SPINK2 ABCG1 FGD5 MCM5 STC2 BMP7 SHROOM2 STK17B GSTM1 MAFB CXCL1 CDC6 RFC3 MAMLD1 EREG LINGO1 USP9Y TGFBR3 TOP2A HRH2 CH25H NCALD FOS PLA2R1 CDCA5 SKA1 GINS2 MMP13 OLFML2A CENPI
